Paper: PMC12522356
Gene lists read by software from the paper's tables and supplementary files (Rummagene). Names were converted to human gene symbols, whatever the organism studied; row order is not kept.

Column: 12967_2025_Article_7027.nxml-Table_2-Gene
Genes (6): BRCA2 CHEK2 MSH3 MUTYH POLE STK11

Column: 12967_2025_Article_7027.nxml-Table_3-Gene_s_of_interest
Genes (5): ABRAXAS1 FANCA FANCL PLEKHM1 XRCC2

Column: 12967_2025_Article_7027.nxml-Table_4-Gene
Genes (5): IFNA6 IFNAR2 IFNL1 INPP5D TNFRSF13B

Column: 12967_2025_Article_7027.nxml-Table_5-Gene
Genes (10): ABCC2 CYP1A1 FAN1 FAT1 GJB2 MTHFR MUC3A MUC4 NAT1 RAD54L

Column: 12967_2025_7027_MOESM1_ESM.xlsx-S4-Supplementary_Table_4_VarElect_scoring_results
Genes (60): AARS1 ABCB6 ABCC2 CA13 CENPF CHD1L CHST9 COL11A2 CP CPA1 CYP1A1 DLX5 EIF6 EMP1 FAN1 FAT1 FECH FKBPL FOLR3 FUT2 GJB2 GMPR2 GSTK1 HAS1 HTT IQGAP1 KDM5A KIF26B LAMA2 LAMC2 MAMDC4 MCAT MTHFR MUC3A MUC4 NAT1 NEFH OPTN PAH PCNT PDLIM4 PKLR POLG PPP1R12B PPP1R3A PYGM RAD54L RAG2 RASSF7 RHOD SLC22A1 SLC25A52 SLC39A12 TMOD4 TNS3 TRPM2 TXNRD2 UTRN VIPR1 ZACN

Column: 12967_2025_7027_MOESM1_ESM.xlsx-S5-Unnamed_11
Genes (179): AARS1 ABCA4 ABCB6 ABCC1 ABCC2 ACLY ATP7B AZU1 BBS2 BCL2L11 BRCA2 C1S CA13 CANX CARD6 CARD9 CASP10 CASQ2 CAT CBFA2T3 CCL1 CCL3 CD22 CD53 CD74 CENPF CFTR CHD1L CHEK2 CHST9 CKAP4 COL11A2 COL12A1 CP CPA1 CPAMD8 CPT1A CRYZ CSHL1 CYP1A1 DLX5 DOCK1 DPEP2 DUOXA1 EGF EIF6 EMP1 ENDOG ERCC6 FAN1 FAT1 FECH FGFRL1 FHL2 FKBPL FMO2 FOLR3 FOXK2 FSCN1 FUT2 FUT4 GEMIN4 GJB2 GMPR2 GORASP1 GSTK1 HAS1 HDAC2 HFM1 HIP1 HK3 HLA-DRB1 HSD17B4 HSP90AA1 HSPD1 HTT IFI27 INPP5D IQGAP1 ITIH5 JAK3 KAT2B KDM5A KIF26B KL LAMA2 LAMC2 MAMDC4 MAPK12 MAST2 MCAT MCM2 MFGE8 MINPP1 MMP9 MPEG1 MRPL13 MSH3 MT1F MTDH MTHFR MUC3A MUC4 MUTYH MYH1 MYH4 NAT1 NCOR1 NEFH NLRP6 NQO1 NUP133 ONECUT1 OPRM1 OPTN OTOGL PADI2 PADI3 PAH PAX5 PCNT PDE1A PDE4A PDIA2 PDLIM4 PIEZO1 PITPNM1 PKLR POLG POMC PPP1R12B PPP1R3A PRCP PRDM2 PRF1 PTCH1 PTGER2 PYGM RAD54L RAG2 RASSF7 RBL1 RECQL4 REXO4 RHOBTB2 RHOD ROM1 SERPINA1 SERPINB5 SGCE SGSM3 SLC16A3 SLC22A1 SLC25A52 SLC39A12 SLIT2 SPAG8 STK11 SULT1C2 SURF1 TBP TCF3 TGFB3 THBS3 TICAM1 TJP2 TMOD4 TNC TNFRSF13B TNS3 TRPM2 TRPM8 TTN TXNRD2 UTRN VIPR1 VPS13C VTA1 ZACN
